Source: Rummagene, which extracts columns of genes from supplementary tables. Genes are given as human symbols even where the study used another organism, and not in the table's order.

Genes (2420): A3GALT2 AATF ABCA2 ABCA4 ABCA7 ABCB10 ABCB7 ABCC1 ABCC2 ABCC4 ABCD1 ABCE1 ABCG1 ABHD3 ABL2 ABLIM2 ABTB2 ACACB ACAD8 ACADSB ACBD5 ACER2 ACKR2 ACOT12 ACOT13 ACSL1 ACTN4 ACTR3C ACTR8 ACVR2B ACY3 ADAM15 ADAM22 ADAM23 ADAP2 ADAR ADARB1 ADAT2 ADCK5 ADCY10 ADCY3 ADCY4 ADCY7 ADGRA3 ADGRD2 ADGRE2 ADGRG1 ADGRG3 ADGRL2 ADHFE1 ADNP AEN AFG1L AGAP3 AGO4 AGPAT5 AGPS AHCYL1 AHI1 AIG1 AIMP1 AJAP1 AK2 AK8 AKAP1 AKAP10 AKAP12 AKAP17A AKR1A1 AKT3 ALAD ALDH18A1 ALDH5A1 ALDH8A1 ALG1 ALG3 ALG5 ALG8 ALKBH2 ALKBH3 ALKBH8 ALS2CL AMACR AMD1 AMER1 AMOTL1 AMPD2 AMPD3 ANAPC7 ANKEF1 ANKH ANKRD13B ANKRD23 ANKRD30BL ANKRD36B ANKRD36C ANKRD50 ANKS3 ANKS6 ANKZF1 ANO2 ANP32B ANTXR1 AP1AR AP1M1 AP2B1 AP4E1 APBA2 APBB1IP APC2 APLP2 APOBEC3D APOL2 APOL3 ARAP2 AREL1 ARF1 ARFGEF2 ARFIP1 ARHGAP15 ARHGAP19 ARHGAP20 ARHGAP25 ARHGAP26 ARHGAP28 ARHGAP29 ARHGAP30 ARHGDIA ARHGDIB ARHGDIG ARHGEF18 ARHGEF6 ARID2 ARID5B ARIH1 ARK2C ARL6IP1 ARMC6 ARMH3 ARPC5L ARRDC1 ARSB ASAP2 ASB13 ASB7 ASCC1 ASCC2 ASF1A ASIC3 ASMTL ASTN2 ASXL1 ATE1 ATF1 ATF3 ATG101 ATG2A ATG4C ATG4D ATG7 ATIC ATL3 ATN1 ATP13A4 ATP2C2 ATP5IF1 ATP5MC3 ATP5PB ATP6V0C ATP6V1E2 ATP8B2 ATP9A ATRX ATXN7L3 AUH AVEN AXIN1 AZI2 B2M B3GLCT B3GNT2 BABAM2 BAIAP2L1 BAIAP3 BAMBI BATF BATF3 BAX BAZ2B BBIP1 BBS5 BCAT1 BCL11A BCL2L1 BCL9 BCORL1 BDH1 BDH2 BEND3 BEND6 BEND7 BHLHE23 BICD1 BICDL2 BID BIN1 BIN2 BIRC5 BIVM BKGD BLCAP BLK BLOC1S5 BLTP3A BMAL2 BMP1 BNIP3L BOD1 BOLA1 BORCS5 BRAT1 BRCA1 BRD9 BRME1 BRMS1L BRSK1 BSG BST1 BTBD19 BTD BTG1 BTN3A1 BTN3A2 BTN3A3 BUB1B BUD31 BZW1 C10orf90 C15orf61 C16orf95 C17orf113 C17orf67 C19orf12 C19orf25 C19orf44 C1orf216 C2 C20orf144 C20orf203 C20orf96 C2CD2 C2CD5 C5AR2 C9orf153 CAB39L CABCOCO1 CABLES2 CABP1 CACNA1C CACNA2D1 CAD CADM1 CALM1 CALML4 CALR3 CAMK1D CAMKK2 CAMKMT CAND2 CAPN11 CAPN14 CAPN8 CARD8 CARM1 CARMIL1 CARMIL2 CARNMT1 CASP10 CASP4 CATSPERT CAVIN1 CBX4 CBX6 CBY1 CC2D1A CCDC13 CCDC15 CCDC170 CCDC33 CCDC40 CCDC43 CCDC66 CCDC86 CCDC88C CCN5 CCNE1 CCNG2 CCNYL1 CCRL2 CCT3 CCT5 CD200R1 CD247 CD28 CD34 CD3D CD3E CD44 CD5 CD53 CD55 CD58 CD59 CD6 CD69 CD81 CD84 CD8A CD96 CDADC1 CDAN1 CDC123 CDC20 CDC23 CDC27 CDC34 CDC42BPA CDC42BPB CDC5L CDC7 CDCA4 CDH5 CDK5RAP2 CDK6 CDKAL1 CDKN1A CDKN2AIP CDKN2C CDR2L CELF4 CEMIP2 CENPN CENPQ CEP120 CEP128 CEP135 CEP152 CEP162 CEP170 CEP41 CEP43 CEP57L1 CEP72 CEP83 CERS2 CES2 CES3 CFAP418 CFAP57 CFL1 CHCHD4 CHCHD6 CHCT1 CHD1L CHD7 CHEK1 CHI3L2 CHMP3 CHN1 CHP1 CHRNA3 CHRNA5 CHRNA7 CHST14 CHST2 CHUK CIAO2A CIBAR1 CIMIP2C CITED4 CKS2 CLDN12 CLDND1 CLEC3B CLIP4 CLN3 CLN6 CLOCK CLPB CLSPN CMIP CMPK1 CMPK2 CMSS1 CMTM1 CMTM4 CNDP2 CNKSR2 CNTFR CNTLN CNTN4 CNTNAP5 CNTRL COA1 COA7 COL26A1 COL27A1 COL5A2 COLGALT1 COLQ COMMD10 COMMD4 COMT COQ8B COX10 COX20 COX5B CPAMD8 CPNE2 CPNE5 CRACR2A CRADD CREB5 CREG1 CREM CRISPLD2 CRLF1 CROCC CRTAP CRTC3 CRYBG3 CSK CSNK2B CSRNP2 CSTPP1 CTBP2 CTDSPL CTHRC1 CTNNA3 CTNNAL1 CTNNB1 CTNNBL1 CTSC CTSV CTU1 CTXND2 CUL1 CUL4A CUL5 CUL9 CUX2 CWC22 CWC27 CYBA CYFIP1 CYP46A1 CYREN CYTH2 DAAM1 DAAM2 DAG1 DARS1 DBF4B DCAF1 DCAF17 DCAF4 DCAF8 DCDC1 DCLRE1A DCLRE1C DCP1B DCPS DCTD DCTN3 DCTN4 DCTN5 DCTN6 DCUN1D4 DCUN1D5 DCX DCXR DDX10 DDX18 DDX21 DDX31 DDX54 DDX60 DECR1 DEF6 DEK DENND11 DENND1A DENND1B DENND2D DENND5B DEPDC5 DET1 DFFB DGAT1 DGAT2 DGCR8 DGKE DGKQ DHODH DHRS7 DHRSX DHX15 DHX30 DHX33 DHX34 DHX57 DICER1 DIP2A DIPK2A DIS3L DIS3L2 DISP3 DIXDC1 DLAT DLC1 DLGAP3 DLL3 DLX2 DMC1 DNAAF2 DNAAF5 DNAH10 DNAH6 DNAJB1 DNAJC10 DNAJC13 DNAJC2 DNAJC6 DNAJC7 DNAJC9 DNAL1 DNHD1 DNM3 DNMT3B DNPH1 DNTT DNTTIP2 DOCK10 DOCK2 DOCK4 DOCK7 DOCK8 DOK4 DPH5 DPH6 DPM1 DPP4 DPP7 DPY19L4 DPYSL3 DR1 DRC1 DRC9 DSG2 DST DTD2 DTWD1 DTX1 DTX3L DUS4L DUSP15 DUSP16 DUSP3 DYNC2H1 DYNC2LI1 DYNLL1 DYNLL2 DYRK3 E2F2 E2F5 E2F6 E2F8 EAF2 EARS2 EBF1 ECHDC1 ECSIT EDC3 EDEM2 EDNRA EEF1AKMT2 EEF1AKMT3 EEF1D EFCAB11 EFCAB8 EFHC1 EFL1 EFNB2 EFTUD2 EGFL8 EGFR EIF2A EIF2AK2 EIF2AK4 EIF2D EIF3E EIF4B EIF4E EIF4ENIF1 ELAPOR1 ELAPOR2 ELK3 ELK4 ELL2 ELMO1 ELMOD3 ELOVL6 ELP3 EMC1 EMC9 EMG1 EMID1 ENC1 ENDOD1 ENDOG ENO2 ENOSF1 ENOX2 ENTPD6 ENTPD7 ENTREP3 EOMES EPAS1 EPB41L3 EPB41L5 EPHX1 EPM2AIP1 EPOR EPPK1 ERAP1 ERAP2 ERCC5 ERCC8 ERG ERGIC1 ERGIC2 ERI3 ERLIN1 ERN1 ERO1A ERV3-1 ESCO1 ESD ESRP1 ESYT1 ESYT2 ETFA ETV6 EVPL EXO5 EXOC3 EXOC8 EXOG EXOSC5 EXOSC7 EXOSC9 EXPH5 EXTL2 EZH1 FAH FAM110B FAM111B FAM117A FAM120A FAM161A FAM168A FAM169A FAM204A FAM20B FAM216A FAM222A FAM227A FAM234A FAM234B FAM241A FAM3C FAM50A FAM53B FAM53C FANCD2 FAR2 FARP2 FARS2 FARSA FARSB FASTKD2 FBLN7 FBN1 FBXO25 FBXO3 FBXO33 FBXO4 FBXO41 FBXO43 FBXO9 FBXW9 FCHO1 FCN1 FCSK FER1L6 FGF18 FGFR3 FGFRL1 FGR FHIT FILIP1 FIP1L1 FITM2 FKBP15 FKBP7 FKTN FLACC1 FLNA FLOT2 FMNL1 FMNL2 FN3KRP FNDC3A FOCAD FOSL1 FOXM1 FOXN2 FOXO4 FOXP1 FRA10AC1 FRMD5 FRMD6 FSTL1 FSTL4 FTCDNL1 FTH1 FTO FUT8 FXN FXYD4 FXYD6 FYB1 FYCO1 G6PD GAB2 GABPA GABPB2 GADD45A GADD45B GALNT1 GALNT10 GALNT6 GALNT8 GALNT9 GALNTL5 GALT GAR1 GART GAS7 GASK1A GATA6 GATAD1 GATB GATC GBA1 GBGT1 GCFC2 GCGR GCH1 GCLC GCLM GCNT1 GEMIN5 GEMIN8 GFM2 GFRA1 GIMAP1 GIMAP2 GIMAP5 GIMAP6 GIMAP7 GIMAP8 GK GLCE GLOD4 GLP1R GLRX GLRX5 GLS GLT8D2 GM2A GMEB1 GNA14 GNA15 GNAI2 GNAO1 GNAQ GNAT2 GNB4 GNL3L GNPDA2 GOLGA3 GOT2 GPA33 GPATCH4 GPBP1 GPM6A GPR107 GPR174 GPR63 GPR78 GPR85 GPX4 GRAMD1A GRAP2 GRIA3 GRK3 GRM8 GSE1 GTF2B GTF2F2 GTF2H1 GTF2I GTF3A GTF3C3 GTF3C6 GTPBP10 GTPBP4 GUCY1A1 GUCY2F GUK1 GXYLT2 H1-10 H1-3 H1-5 H2AC12 H2AC15 H2AC16 H2AC17 H2AC20 H2AC21 H2AC4 H2AC7 H2AZ1 H2BC17 H2BC18 H2BC21 H2BC5 H3-3B H3C1 H3C4 H3C7 H4C1 H4C12 H4C13 H4C16 H4C9 HACD1 HACD3 HAL HAMP HAPSTR1 HAUS3 HCRTR1 HDAC7 HDAC8 HDDC2 HDGFL3 HEATR1 HEATR5A HELB HELZ2 HENMT1 HERC6 HEXA HHLA2 HIBCH HIVEP2 HLCS HMBOX1 HMCN2 HMGA1 HNRNPA0 HNRNPR HOXB3 HOXB4 HOXC9 HPCAL1 HSD17B4 HSF2BP HSPA1B HSPBAP1 HTRA1 HYCC1 IBTK ICAM2 ICE2 ID1 IDE IDH2 IER2 IER5L IFI16 IFIH1 IFNAR1 IFNGR2 IFRD1 IFT22 IFT56 IFT57 IFT81 IFT88 IGF1R IGF2BP3 IGIP IGLL1 IKZF1 IKZF2 IKZF3 IL12RB1 IL15RA IL4I1 IL9R IMMP1L IMPDH2 ING1 INO80 INPP5A INPP5F INSIG1 INTS10 INTS13 INTS3 INTS9 INVS IPO11 IPO5 IPO8 IQCB1 IQCJ IQCK IQCN IQSEC1 IRAG2 IRAK1 IRAK1BP1 IRF7 IRS1 IRX5 ISG20 ITGB1BP1 ITGB2 ITIH4 ITK ITPA ITPKB ITPR1 ITPR3 ITSN1 JADE1 JADE2 JAKMIP1 JAKMIP2 JAZF1 JPH1 JPH3 JRK JUNB JUND KALRN KARS1 KAT14 KAT2A KATNAL1 KBTBD11 KCNAB2 KCNC3 KCNH6 KCNK1 KCNK5 KCNQ4 KCNRG KCTD17 KDM2B KDM3A KDM4B KEAP1 KHDRBS3 KIAA0319 KIAA0319L KIAA1328 KICS2 KIF14 KIF15 KIF16B KIF24 KIF2A KIF3B KIF4A KIF5A KIF5C KIRREL1 KLF5 KLF6 KLHDC10 KLHDC4 KLHL13 KLHL15 KLHL18 KLHL25 KLHL29 KLHL31 KLHL42 KMT2B KNOP1 KPNA2 KPNA3 KPNA5 KPNB1 KRABD1 KRIT1 KYAT1 L3MBTL2 L3MBTL3 LACTB LAIR1 LANCL1 LARGE1 LARP1 LARP1B LARS1 LARS2 LAT2 LCK LCLAT1 LCP2 LDAH LDLRAD4 LFNG LGALS3BP LGALS8 LGALS9 LGALSL LGR4 LIG3 LIG4 LIMK1 LIMS1 LIN52 LIN9 LIPT1 LMO4 LPO LRCH4 LRP12 LRP5 LRP8 LRPAP1 LRRC23 LRRC27 LRRC37B LRRC38 LRRC52 LRRC61 LRRC69 LRRC75A LRRC8A LRRC8D LRRCC1 LRSAM1 LSM4 LSMEM1 LSP1 LST1 LTBP2 LTV1 LUZP1 LYPLA1 LYRM4 LYSMD1 LYST MAB21L4 MAFA MAGOHB MAK16 MAN1A1 MANEA MAP2K1 MAP2K4 MAP2K5 MAP2K6 MAP3K10 MAP3K20 MAP3K4 MAP4K1 MAP4K5 MAP7 MAPK8IP3 MAPKAP1 MAPKAPK3 MAPKAPK5 MAPKBP1 MARCKSL1 MBNL3 MBTD1 MBTPS1 MCCC2 MCF2 MCL1 MCM10 MCM2 MCM9 MCPH1 MCTP2 MCU MCUR1 MDFI MDH2 MDM2 MDM4 MDN1 ME2 ME3 MEA1 MEAK7 MECR MED12L MED20 MED26 MED30 MELTF MEPCE METAP1D METTL13 METTL16 METTL21A METTL3 METTL6 METTL8 MFF MFSD12 MFSD6 MGAM MGME1 MIB1 MICOS10 MIDEAS MIGA2 MISO1 MKNK1 MKNK2 MKRN1 MKRN2 MKS1 MLC1 MLKL MLLT1 MLLT10 MLLT6 MMACHC MMS22L MND1 MNMIP1 MOB3B MOCS1 MON1A MOSMO MPI MPP1 MPP2 MPZL1 MR1 MRC1 MRE11 MREG MRFAP1 MRFAP1L1 MRM1 MROH6 MRPL1 MRPL15 MRPL19 MRPL42 MRPL48 MRPS11 MRPS15 MRPS16 MRPS23 MRPS27 MRPS5 MRPS6 MRPS9 MRRF MRS2 MSH4 MSH5 MSI2 MSL1 MST1 MTA1 MTA3 MTBP MTHFD1 MTHFD1L MTHFSD MTMR1 MTMR2 MTPAP MTR MTRF1 MTUS1 MUC2 MUC22 MUC5B MVB12B MX2 MYB MYC MYH4 MYO16 MYO19 MYO1D MYO7B MYRFL MZF1 MZT2A MZT2B N4BP2 NAA25 NAA35 NAAA NAALADL2 NAB1 NABP1 NADK NAE1 NAF1 NANOS1 NAPEPLD NARS2 NAT10 NCAPG2 NCEH1 NCOA6 NDC1 NDC80 NDEL1 NDRG3 NDST1 NDST3 NDUFA10 NDUFAF2 NDUFAF6 NDUFB1 NECTIN3 NEK10 NELFCD NEMF NEMP2 NET1 NETO1 NEU1 NEXN NF1 NF2 NFASC NFATC1 NFATC2 NFE2 NFIA NFIC NFKB1 NFKBIA NFS1 NFX1 NFXL1 NGEF NGFR NHERF1 NHLRC2 NHLRC3 NHP2 NHSL2 NIFK NINJ2 NIPAL1 NIPSNAP1 NKAIN1 NKAIN3 NKAPD1 NKX1-1 NKX3-1 NLE1 NLN NLRC3 NLRX1 NMD3 NME4 NME6 NME7 NMI NMT2 NNAT NOAZFP NOC3L NOL10 NOL12 NOL4L NOLC1 NOS1AP NOSIP NPAS3 NPC1 NPDC1 NPIPB13 NPR3 NPRL3 NPTXR NPY NR1D2 NR3C1 NRAS NRBF2 NRBP2 NRCAM NRDE2 NREP NRG1 NRGN NRIP3 NSA2 NSD1 NSD3 NSMCE2 NSUN3 NSUN4 NSUN6 NT5C3B NTAQ1 NTHL1 NTM NTN5 NTPCR NTSR1 NUB1 NUBPL NUCB2 NUDC NUDCD1 NUDCD3 NUDT16L1 NUDT3 NUDT6 NUFIP1 NUFIP2 NUGGC NUP107 NUP153 NUP155 NUP160 NUP205 NUP210 NUP62 NVL NXF1 OAS2 OAS3 OCIAD1 ODAD2 ODF2L ODR4 OGA OGDH OGDHL OGN OIT3 OLFM3 OPA3 OPN3 OR2B6 ORAI2 OSBPL6 OSBPL7 OSM OTUD4 P2RX4 P2RY11 P2RY8 P3H1 PAAF1 PABPC1 PACRGL PAFAH2 PAICS PAK1 PAK1IP1 PALB2 PALD1 PALLD PALM2AKAP2 PAQR8 PARL PARP10 PARP12 PARP14 PARP2 PARP8 PARP9 PARVG PAX6 PAXIP1 PCCB PCDH19 PCDHB3 PCDHGA12 PCDHGA5 PCDHGA6 PCDHGA7 PCDHGA8 PCDHGB2 PCDHGB3 PCDHGB4 PCDHGB5 PCGF5 PCGF6 PCK2 PCOLCE2 PCSK6 PCYOX1 PDCD11 PDE8A PDIA5 PDLIM7 PDPK1 PDSS1 PDSS2 PDZD2 PECAM1 PEDS1 PELI1 PEMT PEX19 PEX26 PEX5L PFKM PGAP2 PGAP3 PGBD5 PGC PHC1 PHEX PHF11 PHF14 PHF19 PHF21A PHKA1 PHLDA1 PHYHD1 PIGB PIGK PIGO PIGU PIK3CD PIK3CG PIM2 PIM3 PIP4K2B PIP5K1B PITPNB PITPNM2 PITRM1 PJVK PKIB PKN1 PLA2G6 PLAGL1 PLCL2 PLEKHA1 PLEKHA7 PLEKHG4B PLEKHM3 PLK4 PLPP3 PLSCR2 PM20D2 PMEPA1 PMM1 PMM2 PMS2 PNMA2 PNO1 PNPLA2 PNPT1 PNRC1 POC1B PODXL POGK POGLUT1 POGLUT3 POLE2 POLG POLK POLN POLR1A POLR1B POLR2A POLR2C POLR2E POLR3E POLR3G POMGNT2 POMK POMT2 POU3F1 POU5F2 POU6F1 PPARG PPARGC1B PPID PPIE PPIF PPIG PPIH PPIL1 PPM1F PPM1H PPM1L PPP1CA PPP1R10 PPP1R12B PPP1R13B PPP1R14C PPP1R15A PPP1R15B PPP1R16A PPP1R1C PPP1R3F PPP3CA PPP3CC PPP4R1 PPRC1 PPT1 PQBP1 PRC1 PRDM15 PRDM4 PRDX1 PRELID3B PRICKLE3 PRIM1 PRKACA PRKACB PRKAR1B PRKAR2B PRKCA PRKCG PRKCH PRKCQ PRKD3 PRKX PRMT2IP PRMT3 PROB1 PRORP PROX1 PRPF40B PRR11 PRR3 PRRG2 PSMA1 PSMB5 PSME3IP1 PSTK PSTPIP1 PTBP1 PTBP2 PTCD2 PTCRA PTDSS1 PTPA PTPDC1 PTPN12 PTPN14 PTPN22 PTPN3 PTPN4 PTPN9 PTPRC PTPRN2 PTRH1 PTRH2 PTTG1IP PUDP PUS1 PUS7 PUS7L PXDNL PXYLP1 PYGB PYGM PYY QSOX1 QTRT1 QTRT2 R3HDM2 RAB27A RAB33B RAB37 RAB38 RAB3C RAB5B RACGAP1 RAD50 RAD51D RAET1G RAF1 RAG1 RAG2 RAI1 RAMP1 RANBP10 RAPGEF1 RAPGEF5 RARA RASGEF1C RASGRF2 RASGRP1 RASGRP2 RAVER2 RBBP8 RBL1 RBL2 RBM14 RBM19 RBM26 RBM28 RBM33 RBM41 RBM46 RBM8A RBP5 RCAN1 RCBTB2 RCN1 RCN3 RCOR1 RCSD1 RDM1 RELL1 RELT RETSAT RFC1 RFTN1 RFX2 RFX3 RFX5 RFX7 RFX8 RGMA RGS19 RGS2 RGS3 RHEX RHOBTB1 RHOBTB3 RHOG RHOU RIC1 RIC3 RIC8B RIF1 RILPL2 RIMKLB RIMS2 RIN3 RIOK1 RIOX2 RIPOR2 RNASEH2B RNASEH2C RND1 RNF13 RNF144A RNF169 RNF19B RNF213 RNF24 RNF34 RNF7 RNFT2 RNLS ROR1 RPF2 RPIA RPL22 RPRD1B RPRD2 RPS26 RPS6KA2 RPTOR RRAGB RRAS2 RRBP1 RREB1 RRM2 RRP12 RRP15 RSL1D1 RSRC1 RSRP1 RTN1 RTN4IP1 RTP5 RUFY2 RUFY3 RUNX1 RUNX2 RUVBL1 RYR1 S100PBP S100Z S1PR2 S1PR4 SAAL1 SAE1 SAFB2 SAMD4B SAMD9L SAMM50 SAMSN1 SAP30 SARAF SARDH SASH3 SAT1 SATB1 SAXO1 SAXO4 SBDS SBF2 SBK2 SBNO2 SCAI SCCPDH SCD5 SCMH1 SCN11A SCN3A SCN8A SCN9A SCO1 SCP2 SCPEP1 SDAD1 SDCBP2 SEC23A SEC23IP SEC61A2 SEC63 SELENOW SELL SELPLG SENP1 SENP6 SENP7 SEPHS2 SERBP1 SERGEF SERINC5 SERPINE2 SERPINI1 SESN1 SESN2 SESN3 SETD4 SETD5 SETD7 SETDB1 SETMAR SFMBT1 SFT2D1 SFXN1 SGK2 SH2B3 SH3BGR SH3BP2 SH3GL2 SH3YL1 SHB SHLD1 SHLD2 SHPRH SHQ1 SHTN1 SIDT1 SIDT2 SIMC1 SINHCAF SIRAL1 SIRT1 SIRT7 SIX6 SKI SKIC3 SLA SLA2 SLAMF6 SLBP SLC10A3 SLC11A2 SLC12A1 SLC15A2 SLC16A10 SLC16A3 SLC16A5 SLC16A7 SLC16A9 SLC17A9 SLC18B1 SLC19A1 SLC22A1 SLC22A5 SLC23A1 SLC25A12 SLC25A13 SLC25A17 SLC25A26 SLC25A29 SLC26A4 SLC27A2 SLC27A5 SLC29A3 SLC2A1 SLC2A13 SLC30A10 SLC30A7 SLC35A2 SLC35D2 SLC36A4 SLC37A1 SLC38A1 SLC38A6 SLC38A7 SLC38A9 SLC39A14 SLC39A8 SLC40A1 SLC43A2 SLC44A1 SLC46A3 SLC4A4 SLC5A1 SLC5A6 SLC66A3 SLC6A6 SLC6A8 SLC7A1 SLC7A2 SLC7A6 SLC9A1 SLC9A3 SLC9A5 SLC9A7 SLC9A8 SLC9B2 SLFNL1 SLX4IP SMAD1 SMAD7 SMARCAD1 SMARCAL1 SMARCB1 SMARCC1 SMARCC2 SMARCD2 SMC2 SMC4 SMCO4 SMG7 SMIM19 SMIM20 SMKR1 SMO SMOC1 SMOX SMS SMTN SMTNL2 SNORC SNRPD1 SNW1 SNX10 SNX13 SNX27 SNX3 SNX32 SNX4 SOAT2 SOCS1 SOD1 SORBS1 SORD SORL1 SOS2 SOX6 SP100 SP110 SPESP1 SPG11 SPG21 SPIRE1 SPIRE2 SPON2 SPOP SPOPL SPRED2 SPRING1 SPRY4 SPRYD4 SPSB1 SPSB4 SPTAN1 SPTLC3 SQSTM1 SRBD1 SRC SREK1IP1 SRFBP1 SRP72 SRP9 SRPK2 SRPRB SSBP4 SSH1 SSRP1 ST3GAL5 ST3GAL6 ST6GAL1 ST6GALNAC6 ST8SIA2 STAC STAG1 STAG2 STAG3 STAM2 STAMBP STAMBPL1 STAT5B STIM1 STIM2 STK3 STOX2 STRA6 STRIP2 STX12 STX18 STX3 STX5 STX8 STXBP4 SUCLG2 SUMF2 SUN1 SUPT16H SUPV3L1 SUSD4 SUSD6 SUV39H1 SV2C SVIL SYMPK SYNE1 SYTL4 TADA1 TAF12 TAF1A TAF7 TAFA4 TAL1 TAMALIN TAOK3 TAPBPL TARBP1 TARS3 TASOR2 TASP1 TATDN1 TATDN2 TAX1BP3 TBC1D1 TBC1D15 TBC1D20 TBC1D22B TBC1D31 TBC1D32 TBC1D5 TBC1D8 TBCD TBCEL TBL1XR1 TCEANC2 TCERG1 TCF12 TCF19 TCF20 TCF4 TCF7L2 TCHP TCOF1 TCTA TCTN2 TDRD3 TECTB TENT5C TERF2IP TESK2 TESPA1 TET1 TET2 TEX11 TEX14 TEX30 TEX36 TFAP4 TFB2M TFCP2 TFDP2 TFEB TGFB1 TGFBR2 TGFBR3 TGFBRAP1 TGIF2 THAP2 THAP9 THEMIS THEMIS2 THOC1 THOC7 THRA THRAP3 THSD4 THUMPD2 THUMPD3 TIAL1 TIAM1 TIGD3 TIGD5 TIMM8B TIMM9 TIMP3 TIPARP TJP2 TLCD3B TLK1 TLN2 TLR3 TM2D1 TM7SF2 TM7SF3 TM9SF4 TMA16 TMBIM6 TMC8 TMCO2 TMED3 TMEM102 TMEM106B TMEM131L TMEM132B TMEM132D TMEM147 TMEM161A TMEM167A TMEM168 TMEM175 TMEM181 TMEM184B TMEM192 TMEM218 TMEM230 TMEM236 TMEM237 TMEM26 TMEM33 TMEM44 TMEM50B TMEM52 TMEM63A TMEM63B TMEM65 TMEM67 TMEM74 TMEM8B TMEM9 TMIGD2 TMLHE TMOD1 TMOD2 TMPRSS3 TMSB10 TMTC2 TNFRSF12A TNFRSF14 TNFRSF21 TNFSF13B TNFSF8 TNNC2 TOB2 TOGARAM2 TOMM40 TOMM70 TOP2B TOPBP1 TOR1A TOR3A TP53BP1 TPX2 TRAF2 TRAF3 TRAF3IP2 TRAF3IP3 TRAF5 TRAFD1 TRAP1 TRAPPC13 TRAPPC14 TRAPPC6A TRAT1 TRDMT1 TRERF1 TRIB2 TRIM11 TRIM14 TRIM16 TRIM2 TRIM22 TRIM27 TRIM28 TRIM36 TRIM62 TRIM65 TRIM8 TRIQK TRIR TRIT1 TRMT11 TRMT13 TRMT2B TRMT6 TRMT61A TRMT61B TRNT1 TRPC1 TRPM2 TRPV2 TRUB2 TSACC TSEN2 TSGA10 TSHR TSLIG3B TSNARE1 TSPAN16 TSPAN7 TSPEAR TSPOAP1 TSPYL2 TSSK6 TSTD2 TTC13 TTC24 TTC39A TTC4 TTC6 TTC9B TTF2 TTI1 TTK TUBA1A TUBA8 TUBB2A TUBB3 TUBB4B TUBD1 TUBGCP3 TUBGCP4 TUFT1 TVP23A TWIST2 TXNDC16 TXNDC5 TXNRD2 TYSND1 TYW3 UBA2 UBA5 UBAC2 UBASH3B UBE2A UBE2B UBE2E1 UBE2E3 UBE2G1 UBE2R2 UBE3D UBR1 UBR3 UBTD1 UBXN11 UCHL3 UCHL5 UCK2 UCP2 UFSP2 UGGT2 UGT3A2 ULBP2 UMODL1 UMPS UNC119 UNC13D UNC45A UNC50 UNC5B UNG UPF2 UQCC1 UQCC2 UQCC5 URB2 URI1 USP11 USP21 USP24 USP3 USP30 USP31 USP35 USP36 USP40 USP42 USP44 USP46 USPL1 UTP14A UTP15 UTP20 UTP25 UTY UVRAG VANGL1 VARS1 VASH2 VASN VAV1 VAV3 VCAN VCL VCP VDAC1 VDAC2 VDR VKORC1L1 VMAC VPS13D VPS33A VPS35L VPS36 VPS41 VPS50 VPS52 VPS54 VSIG10 VWA2 VWA7 VWCE WASF2 WASHC4 WASHC5 WBP4 WDFY3 WDR12 WDR3 WDR36 WDR4 WDR41 WDR46 WDR47 WDR75 WDR76 WDR81 WDR89 WDR97 WEE1 WEE2 WIPF1 WNT9A WT1 WWTR1 XPA XPO4 XPO5 XPO6 XPO7 XPOT XRCC2 XRCC4 XRCC5 XYLB XYLT1 YARS2 YEATS2 YEATS4 YIPF2 YPEL3 ZBED1 ZBED11 ZBTB1 ZBTB25 ZBTB4 ZBTB40 ZBTB43 ZBTB7C ZBTB8A ZC3H10 ZC3H12A ZC3H7A ZC3H7B ZC3HAV1L ZC3HC1 ZC4H2 ZCCHC17 ZCCHC2 ZCCHC24 ZCCHC4 ZDHHC14 ZDHHC15 ZDHHC23 ZDHHC24 ZDHHC9 ZFAND5 ZFAT ZFHX3 ZFP36 ZFP82 ZFR ZFTRAF1 ZFYVE26 ZFYVE9 ZGRF1 ZHX2 ZKSCAN3 ZMPSTE24 ZMYM4 ZMYND19 ZMYND8 ZNF133 ZNF134 ZNF142 ZNF146 ZNF155 ZNF169 ZNF181 ZNF182 ZNF234 ZNF236 ZNF280C ZNF282 ZNF337 ZNF341 ZNF343 ZNF346 ZNF37A ZNF383 ZNF385C ZNF391 ZNF395 ZNF398 ZNF410 ZNF433 ZNF462 ZNF469 ZNF485 ZNF496 ZNF497 ZNF507 ZNF512 ZNF521 ZNF566 ZNF589 ZNF607 ZNF609 ZNF620 ZNF621 ZNF639 ZNF652 ZNF679 ZNF692 ZNF71 ZNF710 ZNF746 ZNF750 ZNF76 ZNF783 ZNF785 ZNF789 ZNF8 ZNF827 ZNF878 ZNFX1 ZNHIT6 ZNRF1 ZP3 ZRANB3 ZRSR2 ZSWIM6 ZSWIM9 ZXDC ZYG11B
Column: 13059_2021_2264_MOESM2_ESM.xlsx-GW_PC_JQ1-hgnc_symbol

Genes (27): ADD3 ANK3 BCAS1 CADM1 COL5A3 EPB41L2 FGFR3 MAG MAL MAP4K4 MBP MPZL1 MYO6 MYRF NDRG2 NFASC NTN4 PLLP PLP1 PTPRZ1 QKI SBF1 SEMA6A SIRT2 SOX10 SPAG9 VCAN
Column: 13059_2021_2264_MOESM3_ESM.xlsx-SciRep2016darbelli-Mapped_human_gene_in_GWN
Caption: mouse. Through systematic, manual text mining, we tabulated all gene-biological term pairs (Additional file **3**)  Additional file 3. Gene function benchmark ground truth and model predictions for qki and JQ1 contexts. The sheets named after the publications used to generate the ground truth (SciRep2016Darbelli, MolCell2016Winter, CancerCell2012Sanda_abstract and CancerRes2018Sharma_abstract) contain all relevant genes, biological context terms and text sections extracted from the respective publications (all columns are further described in detail in Materials and Methods section: Context-specific gene-function benchmarks). The remaining two sheets (Benchmark_qki and Benchmark_JQ1) contain all the DE genes and their GO annotations that corresponded to the benchmark genes. For GW (INDRA) the connected GO terms originating from INDRA through its text mining are also listed. The column bm_truth indicates the binary ground truth: TRUE if any context term from the ground truth publications matched the GO term through regular expression and FALSE otherwise (see Methods section: Context-specific gene-function benchmarks for details). Also shown are the FDR adjusted p-values (padj) values for each method and the corresponding binarized values (TRUE if padj< 0.1, FALSE otherwise). These were used to compare the performances of each method against the ground truth values

Genes (51): ACTA1 AR BCL11B BCLAF1 BRD2 BRD3 BRD4 CCNT1 CD4 CDK12 CDK13 CDK6 CDK7 CDK9 DDB1 ERG ETS1 ETV6 HEXIM1 HIF1A LEF1 MED1 MYB MYC NELFA NELFB NOTCH1 POLR2A POLR2B POLR2C POLR2D POLR2E POLR2F POLR2G POLR2H POLR2I POLR2J POLR2J2 POLR2J3 POLR2K POLR2L POLR2M PRCC RUNX1 SATB1 SOX4 STAT5A STK17B SUPT5H TCF7 VSX1
Column: 13059_2021_2264_MOESM3_ESM.xlsx-MolCell2016Winter-Context_gene_in_text_or_table_of_publication

Genes (9): GATA3 LMO1 LMO2 MYB RUNX1 TAL1 TCF12 TEAD1 TRIB2
Column: 13059_2021_2264_MOESM3_ESM.xlsx-CancerCell2012Sanda_abstract-Context_gene_in_text_or_table_of_publication

Genes (12): AKT1 BCL2 BIRC5 CASP3 CASP7 CASP9 CTNNB1 KMT2A KRAS MYC RUNX2 TP53
Column: 13059_2021_2264_MOESM3_ESM.xlsx-CancerRes2018Sharma_abstract-Context_gene_in_text_or_table_of_publication

Genes (14): ANK3 COL5A3 EPB41L2 MAG MAL MAP4K4 MBP MYRF PLLP PLP1 PTPRZ1 QKI SOX10 VCAN
Column: 13059_2021_2264_MOESM3_ESM.xlsx-Benchmark_qki-hgnc_symbol

Genes (14): BIRC5 CTNNB1 ERG ETV6 MYB MYC POLR2A POLR2C POLR2E RUNX1 RUNX2 SATB1 TAL1 TCF12
Column: 13059_2021_2264_MOESM3_ESM.xlsx-Benchmark_JQ1-hgnc_symbol

Genes (19): BAX BRCA1 CD34 EGFR FLNA HSPA1B IGF1R LGALS9 MDM2 NKX3-1 RARA SIRT1 SRC STRA6 TCF7L2 TGFB1 VCP ZC3H12A ZFP36
Column: 13059_2021_2264_MOESM4_ESM.csv--Gene
Caption: a specific role after JQ1 treatment, we identified 20 DE genes with at least **4**  Additional file 4. Twenty genes identified in JQ1 condition with more than 40 GO annotations of which at most 50% were relevant. (CSV 1 kb)

Genes (21): CDC5L CDKN1A CTNNB1 DICER1 EDNRA ELOVL6 EPAS1 FOXO4 GABPB2 H2AC20 MRE11 MYB PPARG RREB1 RUNX1 RUNX2 SUPT16H TAL1 TFAP4 TFDP2 VCL
Column: 13059_2021_Article_2264.nxml--Gene
Caption: Winter et al. [55]. NET-seq was performed on JQ1-treated MOLT4 cells (1 μM for **2**)  GeneWalk identifies transcriptional regulators among highly connected genes with many significant functions in the JQ1 conditionFOXO4CTNNB1MYBRUNX1GABPB2CDKN1APPARGTFAP4VCLTFDP2RUNX2CDC5LDICER1RREB1TAL1MRE11ELOVL6EPAS1EDNRASUPT16HHIST2H2AC

Paper: PMC7852222 (part 2 of 2)
